Paper: PMC8041795
Source: Rummagene, which extracts columns of genes from supplementary tables. Genes are given as human symbols even where the study used another organism, and not in the table's order.

Column: 41598_2021_87021_MOESM1_ESM.xlsx-Dataset_1_3-Unnamed_1
Caption: Supplementary Information 1
Genes (302): HLA-F, MT1F, IL1B, MRGPRX3, TMTC2, KCTD8, PHETA1, TM4SF18, VDR, TNFAIP2, SAA1, GDF5, GBP5, IL1A, ZC3H12A, TMEM267, LTB, SLC2A6, HGH1, CA2, LST1, CALCRL, SCARF1, PLPP3, MYH9, AP1S3, EGR1, CAVIN1, LBH, GPR4, LRG1, WTAP, SEMA3A, KIF21B, LIPG, BTC, STEAP2, GANAB, SEMA3D, FAP, AKR1B1, SYTL2, TACSTD2, RAB11FIP1, CLDN14, TNFAIP3, FOSB, IGFBP6, CXCL6, KCNJ2, MYL9, C1QTNF1, LMOD1, CCDC146, DNER, LAMB3, ANGPTL2, SIRPB2, GALNT15, TLR2, CYP27A1, TFPI, AMDHD2, VEGFC, LOXL1, ACKR1, RBPMS2, PECAM1, IL23A, NCAPH2, RIPOR3, STC1, FLNA, TUFT1, C1R, PI3, DDX41, ABCA1, CXCL2, CLDN5, PSD, F11R, FLNB, SLC22A4, GNAS, MGP, GSTZ1, TENT5B, KDM6B, IGFBP2, IZUMO1, SCD, C3, CREB5, CYP1A1, VWA5A, TUBA1A, MBD3, TNF, TRAF1, HIF1A, GRAMD1B, MRPL36, JAK3, MME, RARRES1, NDUFA7, IFNAR2, EFNB2, LRRC32, TRIB1, RNPEPL1, CLEC14A, NEURL3, SOCS3, MCF2L2, INSIG1, ICAM1, IL33R, SOD2, CXCL1, RELB, ANGPT2, ADCY4, VWF, CCL20, PTGIR, RAPGEF5, NEDD8, ABLIM2, CCL2, ASS1, COL8A2, DCTN3, CNN1, TNFAIP6, CSF1, AHNAK, RALGAPA2, NDRG4, PTX3, MTSS1, NRCAM, EHD1, SLC7A5, CFAP58, HAPLN3, UGCG, STARD10, MAPK11, GDF15, CSF3, TNFRSF12A, CPA4, SRPX, CXCL8, SGTA, IER3, PLA1A, KLF2, MT-ATP8, BCL3, SLC16A6, RTN4R, SMIM43, ABCG1, IL27RA, TRAF3IP2, FN1, DSE, IL6, NFKBIA, SPRY1, STEAP1, ID2, MT1A, IRAK2, LEPR, ALPL, IRF6, GPC1, ZNF784, SIRPB1, JUNB, SAA2, CCDC149, CDK6, MEDAG, BCL6B, DLG5, CXCL3, CCDC190, GMFG, GIMAP2, SERPINH1, SELE, ITGB8, COXFA4L3, CEBPD, SYT14, ESM1, QPCT, BIRC3, MFSD2A, IL7R, BCL6, TM4SF1, S1PR1, C19orf33, DUSP4, NAMPT, CCR10, HSD11B1, DDR2, CXCL5, SPOUT1, COL12A1, RHOJ, BST2, FLT1, C1RL, C1S, VCAM1, ZC3H12C, INCENP, NFKBIE, SH2D3C, CCDC71L, ERN1, FSTL3, GBP2, GPX3, TTC39A, ADGRG1, SULT1E1, LOX, PID1, IFNB1, EFNA1, STRIP2, NFKBIZ, USHBP1, ADAMTS1, DDIT3, SEMA4B, ACTMAP, PDK4, B4GALT5, ITGBL1, MAFF, GPR143, TTC21B, WTIP, MYZAP, DEPP1, RAB17, TIFA, GIMAP4, MAB21L2, BDH1, SHISA3, CXCL12, NFKB2, SERPINE2, AMTN, SMPDL3B, CTSS, C2CD4A, SLPI, SAC3D1, SNCA, CD70, FBXO44, ADM, NOD2, TIMP3, CLEC4E, SGIP1, TUBG2, CX3CL1, BEST1, IL4I1, MYCT1, MPP4, IL18R1, ZYX, APOE, G0S2, PLEC, ZNF205, CETP, CLMN, CXCL10, ISG15, GPRC5B, TFPI2, RND1, ADGRL4, IL24, PROS1, MYBL2, DHRS2

Column: 41598_2021_87021_MOESM1_ESM.xlsx-Dataset_1_3-Unnamed_2
Caption: Supplementary Information 1
Genes (301): NFKBIA, BCL6, CPA4, CEBPD, RHOJ, IL33R, GBP5, MPP4, MYBL2, LEPR, LST1, RIPOR3, PROS1, TENT5B, TTC21B, C1S, IL7R, MRGPRX3, B4GALT5, SLC16A6, TFPI2, PLA1A, CXCL2, INSIG1, H2BC8, SLPI, MYCT1, SAA2, DDX41, FLNB, SIRPB2, SOCS3, KCNJ2, TRAF3IP2, CXCL8, ABCA1, DDR2, APOE, TM4SF1, SYT14, MT1F, HAPLN3, CXCL3, GBP2, QPCT, ADGRL4, IL23A, IFNB1, GPR4, GIMAP4, IL24, ANGPT2, FBXO44, IL1B, SULT1E1, GPR143, DSE, CXCL10, CXCL12, AP1S3, ABCG1, LAMB3, ZNF205, RNPEPL1, SIRPB1, MAFF, IZUMO1, FSTL3, CALCRL, NDUFA7, ALPL, ADCY4, MRPL36, MGP, ERN1, MTSS1, ADM, CXCL5, SYTL2, FLNA, RND1, CCL20, MYL9, F11R, SCARF1, SPOUT1, BDH1, DDIT3, GANAB, MCF2L2, RAB17, STARD10, ICAM1, PLEC, MAPK11, CFAP58, TLR2, CCL2, CCR10, IL1A, CSF3, TNFAIP2, DHRS2, ABLIM2, CLDN14, HLA-F, VEGFC, CXCL1, C2CD4A, TNFRSF12A, GMFG, ACTMAP, KIF21B, SLC2A6, AMTN, CLMN, CCDC71L, NOD2, TNF, PECAM1, JAK3, DNER, TUFT1, CCDC149, ITGBL1, FLT1, PI3, SPRY1, JUNB, ANGPTL2, EGR1, SERPINH1, IL6, MEDAG, SELE, IL4I1, BCL3, VCAM1, C1R, ID2, NDRG4, EFNB2, SNCA, SEMA3D, IL27RA, NFKBIZ, PHETA1, SHISA3, RELB, ZYX, GPX3, SAA1, ISG15, CCDC190, PTGIR, INCENP, LIPG, AMDHD2, SERPINE2, FN1, CCDC146, PTX3, BEST1, AKR1B1, MT1A, GDF15, DEPP1, CREB5, S1PR1, DLG5, GPRC5B, AHNAK, IGFBP6, PLPP3, GSTZ1, CYP1A1, RBPMS2, USHBP1, NCAPH2, VWA5A, CYP27A1, RTN4R, SEMA4B, ACKR1, RALGAPA2, TRAF1, NFKB2, IGFBP2, CSF1, CLEC14A, ITGB8, CLEC4E, STEAP2, ZNF784, SGTA, WTIP, TIMP3, CETP, IL18R1, WTAP, MYH9, STRIP2, NRCAM, LTB, G0S2, HGH1, UGCG, KDM6B, DUSP4, MYZAP, VDR, LRG1, CA2, NEDD8, TTC39A, SRPX, CX3CL1, GNAS, BIRC3, FAP, BST2, RAB11FIP1, LBH, MAB21L2, LOX, MFSD2A, BTC, ADAMTS1, TMEM267, TNFAIP3, GIMAP2, SGIP1, KLF2, SLC22A4, COXFA4L3, C3, GPC1, TM4SF18, IRF6, ZC3H12A, HIF1A, CD70, SEMA3A, C1RL, DCTN3, PSD, COL8A2, TNFAIP6, ESM1, C1QTNF1, PDK4, ASS1, TACSTD2, LOXL1, SH2D3C, HSD11B1, STC1, ZC3H12C, STEAP1, MBD3, SLC7A5, NAMPT, CXCL6, GRAMD1B, LRRC32, IRAK2, FOSB, KCTD8, SCD, GALNT15, C19orf33, NEURL3, COL12A1, LMOD1, VWF, CLDN5, EFNA1, CAVIN1, SAC3D1, CNN1, TMTC2, PID1, TIFA, TFPI, TRIB1, IER3, ADGRG1, SMPDL3B, TUBG2, BCL6B, SMIM43, RARRES1, MME, TUBA1A, GDF5, CDK6, RAPGEF5, EHD1, IFNAR2, NFKBIE, CTSS

Column: 41598_2021_87021_MOESM1_ESM.xlsx-Dataset_1_4-Unnamed_1
Caption: Supplementary Information 1
Genes (391): IL3RA, CETP, IL33R, BEST1, PTX3, PLA2G4C, KIAA0040, C1R, CCND1, KIF27, EFNA1, CLDN5, FOXC1, CLMN, CCDC71L, LRG1, GFUS, CSF1, CPA4, HECW2, IGFBP1, CCDC124, SCARB2, SNTA1, FLNA, RHBDF2, DUSP5, DEPP1, IZUMO1, IL6, GIMAP2, PI3, IL32, HSD11B1, KIF17, ABCA9, ALPL, FAS, TM4SF1, CD70, NFKBIA, MYBL2, GBP5, RND1, VDR, FBLN5, CTNNBIP1, SERINC2, AMDHD2, VCAM1, TMTC2, KCNJ2, PDGFRL, FLT1, DRAM1, CLEC4E, BCL6, LYN, DUSP23, GPC1, DDX41, BCAS4, CA12, PLAC9, STEAP1, LOXL1, RASGRP3, TNFAIP6, SHISA3, SERPINE2, RELB, LTA, SAMD9L, IL4R, TRIB1, CREB5, ABLIM2, SERPING1, OAS1, TLR3, ICAM1, LAMP3, SHOX2, NDRG4, NEDD8, JUNB, HLA-F, AP1S3, CXCL11, VWA5A, GJC2, ABCG1, ETS1, CBLN3, COL25A1, EHD1, SHANK3, LYPD1, SLPI, F11R, LOX, MEDAG, IGFBP3, SERPINE1, CHST2, PIGV, CTSS, ADAMTS3, SH2D3C, CXCL8, NAAA, TUBA1A, JAK3, ABCG2, IL27RA, PID1, IFIT3, MGP, GALNT15, CXCL1, IGFBP6, C19orf33, TNFSF13B, ITGB8, ARID5A, RNPEPL1, C2CD4A, LACC1, SCARF1, BICC1, WRAP53, DSP, PTGES, PHETA1, VEGFC, THEMIS2, GBP2, PPL, LRRC32, BCO2, SLC7A2, RPGR, BIRC3, CNKSR3, IL18BP, SCARA3, TYMP, MLKL, ABCA1, PLEC, SYT14, TFPI, SELE, DBN1, CCL5, C1QTNF1, EDN2, CTHRC1, CSF3, CCL20, TMEM140, AREG, SLC2A6, TNFAIP3, VWF, RALGAPA2, SIRPB1, FAP, MTSS1, PSD, ADGRG1, DHX58, CMPK2, MT2A, NCAPH2, BTC, FLNB, CNN1, GFRA1, TRAF1, IFIT1, TNFSF10, H2AC6, CCRL2, HK2, LIPG, MX2, STC1, GMPR, LTB, AMTN, TTC39A, UXS1, CAVIN1, MMP1, ZNF608, IL7R, CXCL2, C1S, KIF21B, IL1A, TFPI2, ZC3H12A, LAMB3, LGALS9, ITPKC, CEACAM1, DAB2, ELL2, PIK3IP1, PLEKHA4, CXCL6, CA2, KLF2, H2AC25, CAPN11, GPRC5B, IRAK2, ANGPT1, IL15RA, IL24, PNRC1, PIF1, AIF1, SAA2, TMEM171, CD47, CALCRL, TM4SF18, COXFA4L3, DNER, LHFPL6, GCH1, ERN1, LST1, PTGIR, SLC16A12, DSE, MYCT1, SLC16A6, COL7A1, FBXO6, SAC3D1, TNIP1, GBP4, PRR7, AGPAT2, NACAD, TLR2, CXCL10, ETV7, H2BC21, KDM6B, ACKR1, NAMPT, GDF15, MYL9, WARS1, ESM1, ILK, NFKB2, METTL26, DLG5, BCL3, STRIP2, ANGPT2, DHRS2, SIRPB2, MARCHF3, SOCS3, H2BC11, PSTPIP2, CYP27A1, NOD2, SECTM1, MT1A, SAA1, IFIH1, BAMBI, CEBPB, USP54, DDR2, MRGPRX3, WTAP, SPSB1, PTPRB, TNFAIP2, GBP3, ISG20, TRIM22, RAPGEF5, BOP1, SOD2, RTP4, KLC2, CD40, SPTBN2, IGFBP2, HOMER2, BATF2, NAPA, NFKBIZ, IL4I1, BCL6B, C3, CCN5, HSH2D, CCL2, CX3CL1, GBP1, FST, FBXO32, NRCAM, CARD6, IFIT2, AHNAK2, TRAPPC3L, RARRES1, FAM171A2, LGMN, MAB21L2, C1RL, TNF, IL23A, NEURL3, CALM3, HAPLN3, MECR, AHNAK, CSPG4, B4GALT1, ADGRF5, VPS28, LAP3, FBXO44, ANGPTL1, TMEM132A, LAMC2, NANOS1, DGAT1, APOL1, CCDC146, MAFF, MFSD2A, GPX3, G0S2, CEBPD, PLA1A, LPAR6, STEAP2, IFI35, SBNO2, PIGM, SLC6A15, CXCL5, ADM, KCTD8, SLC7A5, ELP5, RFLNA, USHBP1, IL18R1, SMIM43, SLC38A5, ADAM8, CXCL3, DDX60L, ADAMTS1, CEMIP2, VSIR, CLDN14, ASS1, DNAH5, MPP4, APOD, ITGB4, CCR10, COL12A1, GIMAP4, MTCL2, LYSMD2, MRPL24, SULF1, NFKBIE, IKBKE, PPP1R3B, RIPOR3, SUSD6, CTSO, CDK6, IRF6

Column: 41598_2021_87021_MOESM1_ESM.xlsx-Dataset_1_4-Unnamed_2
Caption: Supplementary Information 1
Genes (389): CTNNBIP1, BAMBI, CSF3, PIK3IP1, SLC2A6, IL24, CBLN3, CXCL2, PIF1, AIF1, GPC1, BTC, TNFAIP6, TMTC2, ZC3H12A, CTHRC1, CTSO, IFIH1, LYSMD2, CA12, ADGRF5, SERPINE1, KIAA0040, NFKB2, TNFSF13B, MRPL24, STEAP1, ELP5, ADGRG1, NOD2, STC1, SAC3D1, GIMAP2, IFI35, GBP1, RASGRP3, ADAMTS3, TMEM171, CD47, LGMN, LST1, VEGFC, PIGV, KIF27, USP54, ISG20, RELB, F11R, SLC16A12, LGALS9, CXCL5, C2CD4A, ICAM1, SAA2, GBP3, ABCA1, SECTM1, RND1, FBXO32, LAMB3, CNKSR3, TRAPPC3L, TRAF1, DEPP1, SNTA1, MYBL2, CLEC4E, DUSP23, GFUS, H2BC21, BCO2, CAVIN1, C1QTNF1, MFSD2A, IL18R1, STEAP2, EFNA1, GBP4, IKBKE, MTCL2, TMEM140, C1S, ITGB8, BEST1, LAMC2, FLNA, PPL, FBLN5, IL15RA, DGAT1, VWA5A, IL23A, ELL2, TFPI2, SHOX2, MMP1, IL4R, CAPN11, NFKBIE, TLR2, PLEKHA4, ABCG1, STRIP2, TUBA1A, USHBP1, MPP4, TNFSF10, ANGPT2, CXCL1, CCL20, CHST2, GIMAP4, CETP, SAA1, CEBPB, CXCL8, APOD, MECR, ABLIM2, LHFPL6, JAK3, APOL1, RALGAPA2, PIGM, CCDC146, AP1S3, SHANK3, IGFBP6, CTSS, LIPG, G0S2, PPP1R3B, CXCL6, HOMER2, BCAS4, DUSP5, HSH2D, SMIM43, IRAK2, SYT14, LTB, RNPEPL1, OAS1, GDF15, SCARF1, CXCL11, HAPLN3, TNFAIP2, EHD1, CPA4, CCND1, CSF1, UXS1, CALM3, MX2, H2AC6, LYN, COL7A1, ANGPTL1, TNF, IGFBP2, NAAA, ACKR1, NAMPT, DDX41, CALCRL, GBP5, B4GALT1, PLA1A, NFKBIZ, KLF2, VPS28, GBP2, LRRC32, GPX3, IL6, CA2, IL32, IL4I1, TRIB1, ITPKC, VCAM1, CMPK2, SBNO2, SIRPB1, PLA2G4C, IL7R, PLEC, PTPRB, SULF1, CXCL10, SAMD9L, CEMIP2, MYL9, KCTD8, ITGB4, IZUMO1, CNN1, GALNT15, PTX3, GPRC5B, MEDAG, HK2, FOXC1, NRCAM, IFIT3, TNIP1, LRG1, CCDC124, TM4SF18, FLNB, ADM, KCNJ2, SLC6A15, IGFBP1, NEDD8, DHRS2, CARD6, SPSB1, ABCG2, ADAMTS1, CCRL2, METTL26, CCDC71L, SH2D3C, VWF, DBN1, RHBDF2, ABCA9, PNRC1, RPGR, CYP27A1, CCN5, NCAPH2, SLPI, LOX, PRR7, CLDN5, RTP4, ALPL, BICC1, MGP, SERPING1, KIF21B, LYPD1, CREB5, LTA, PDGFRL, FAS, DSP, IL1A, RAPGEF5, PLAC9, SOCS3, TLR3, ASS1, PI3, DDR2, TM4SF1, AGPAT2, AMDHD2, TFPI, C19orf33, COXFA4L3, ILK, MTSS1, MAB21L2, LAMP3, NACAD, FBXO44, IFIT2, ETV7, PID1, CCL5, NANOS1, IL27RA, AMTN, DRAM1, ERN1, BCL6, SLC16A6, MYCT1, COL25A1, SLC7A2, SERPINE2, SIRPB2, BATF2, ANGPT1, SHISA3, CCL2, THEMIS2, MRGPRX3, CX3CL1, IGFBP3, GFRA1, SLC38A5, JUNB, VDR, H2AC25, SELE, GMPR, ADAM8, GJC2, DHX58, TNFAIP3, CD70, FAP, IFIT1, FLT1, FBXO6, TRIM22, MT2A, MT1A, SLC7A5, SERINC2, AREG, PTGES, EDN2, TTC39A, KLC2, CEBPD, MAFF, NDRG4, H2BC11, PSTPIP2, BIRC3, SCARB2, KIF17, DSE, HECW2, NAPA, CLDN14, MARCHF3, LPAR6, PTGIR, BCL3, ETS1, AHNAK, TYMP, CSPG4, ARID5A, WTAP, SPTBN2, ZNF608, LOXL1, C3, WARS1, PSD, C1RL, COL12A1, BCL6B, KDM6B, C1R, LACC1, CD40, GCH1, IL33R, HLA-F, DDX60L, LAP3, CLMN, DNAH5, TMEM132A, AHNAK2, CXCL3, PHETA1, NFKBIA, DLG5, VSIR, BOP1, IRF6, SUSD6, RARRES1, CEACAM1, RIPOR3, CCR10, WRAP53, FAM171A2, DAB2, IL3RA, DNER, FST, SCARA3, CDK6, IL18BP, MLKL, HSD11B1, NEURL3, ESM1

Column: 41598_2021_87021_MOESM1_ESM.xlsx-Dataset_1_5-Unnamed_1
Caption: Supplementary Information 1
Genes (203): LAMB3, PTGIR, C1QTNF1, RIPOR3, TNFAIP3, SHISA3, IL23A, C1S, SCARF1, IL1A, G0S2, AMDHD2, FAP, LST1, BCL6B, TFPI, GIMAP4, ACKR1, RARRES1, CXCL5, FLT1, TUBA1A, SLC2A6, GDF15, FLNB, IL4I1, ADAMTS1, VEGFC, CLDN14, SMIM43, HAPLN3, NFKBIA, CX3CL1, DLG5, USHBP1, DEPP1, ZC3H12A, C3, SIRPB2, ABCG1, IL18R1, CALCRL, CEBPD, VWF, PHETA1, RELB, CNN1, SOCS3, TNFAIP2, PTX3, JAK3, BEST1, PID1, GALNT15, CXCL1, SIRPB1, FBXO44, GPX3, LTB, IRAK2, SH2D3C, MGP, ICAM1, CDK6, ABCA1, DDR2, CREB5, MPP4, STEAP2, CXCL3, CETP, MFSD2A, SLC16A6, EHD1, CLDN5, ALPL, CLEC4E, KCTD8, NEURL3, CSF1, ERN1, SAA1, ANGPT2, F11R, VDR, ESM1, TLR2, RALGAPA2, NOD2, SYT14, C1R, CLMN, MYL9, IGFBP2, TNFAIP6, NDRG4, CTSS, RND1, STEAP1, NCAPH2, SERPINE2, EFNA1, C19orf33, IL33R, HSD11B1, ABLIM2, CCL20, RAPGEF5, CXCL2, TRIB1, C2CD4A, IL6, LOX, CCR10, TRAF1, DNER, MTSS1, SELE, CCL2, MAFF, MEDAG, KCNJ2, PI3, ADM, IL7R, NFKBIZ, SOD2, STRIP2, DSE, TM4SF18, VCAM1, GPC1, CPA4, ADGRG1, COL12A1, NRCAM, SAC3D1, GBP2, IL24, MAB21L2, STC1, NFKB2, AP1S3, SLPI, ITGB8, TTC39A, AMTN, SLC7A5, CA2, CSF3, RNPEPL1, AHNAK, TFPI2, CXCL6, CCDC146, CYP27A1, CAVIN1, MT1A, MYCT1, MYBL2, GBP5, TMTC2, C1RL, DHRS2, LRRC32, FLNA, LRG1, GIMAP2, IL27RA, PLA1A, CCDC71L, NAMPT, WTAP, PLEC, CXCL10, COXFA4L3, BTC, DDX41, VWA5A, JUNB, BCL3, CD70, BIRC3, IRF6, GPRC5B, HLA-F, CXCL8, MRGPRX3, TM4SF1, LOXL1, ASS1, BCL6, LIPG, KDM6B, IZUMO1, KLF2, TNF, PSD, SAA2, KIF21B, IGFBP6, NFKBIE, NEDD8

Column: 41598_2021_87021_MOESM1_ESM.xlsx-Dataset_1_5-Unnamed_2
Caption: Supplementary Information 1
Genes (202): MEDAG, HAPLN3, BCL6B, HSD11B1, SAC3D1, CXCL6, GBP2, LTB, IRF6, IRAK2, IL23A, F11R, MGP, SERPINE2, SLC7A5, CCDC71L, LAMB3, CXCL5, ABCA1, MYBL2, PID1, IL4I1, NDRG4, MTSS1, VDR, CCL20, KCTD8, FLNB, CD70, NAMPT, ACKR1, CDK6, BCL6, CXCL2, NRCAM, CLDN5, RNPEPL1, IL6, C1QTNF1, IZUMO1, CTSS, IGFBP6, SAA2, IL1A, FBXO44, SIRPB2, SIRPB1, DDR2, HLA-F, MPP4, SHISA3, ABLIM2, CSF1, ADAMTS1, JAK3, TRIB1, C19orf33, ICAM1, CPA4, ZC3H12A, CXCL3, LIPG, CNN1, SH2D3C, JUNB, VWF, TNFAIP6, CREB5, GPC1, PHETA1, PTX3, CCR10, LST1, ERN1, STC1, MYCT1, AMTN, CEBPD, COXFA4L3, DDX41, LOX, NEURL3, MAFF, G0S2, NFKBIZ, MYL9, MAB21L2, LRRC32, ABCG1, BCL3, CYP27A1, C2CD4A, GIMAP4, ESM1, GDF15, SELE, IL24, CCL2, TUBA1A, STRIP2, STEAP2, TNFAIP2, KDM6B, RIPOR3, PLEC, KLF2, EHD1, WTAP, IL7R, CXCL10, CAVIN1, DHRS2, PTGIR, SLC16A6, CALCRL, NCAPH2, CA2, C3, BTC, GIMAP2, VEGFC, TM4SF1, TNFAIP3, VCAM1, DLG5, IL27RA, C1R, CXCL1, C1S, SAA1, IL33R, COL12A1, IGFBP2, STEAP1, C1RL, CLDN14, ADGRG1, RALGAPA2, TFPI2, TRAF1, GALNT15, SOCS3, SMIM43, BIRC3, CETP, RND1, EFNA1, TFPI, NOD2, ITGB8, DSE, USHBP1, TM4SF18, SYT14, ADM, FAP, SLC2A6, CLEC4E, RELB, RAPGEF5, SCARF1, PSD, ALPL, CCDC146, ANGPT2, NEDD8, ASS1, GBP5, NFKB2, PI3, NFKBIA, LRG1, NFKBIE, TNF, SLPI, GPX3, PLA1A, AP1S3, AMDHD2, CLMN, AHNAK, GPRC5B, TMTC2, CX3CL1, VWA5A, DNER, DEPP1, TTC39A, CSF3, BEST1, TLR2, MT1A, FLT1, IL18R1, MFSD2A, KCNJ2, LOXL1, KIF21B, MRGPRX3, RARRES1, CXCL8, FLNA

Column: 41598_2021_87021_MOESM1_ESM.xlsx-Dataset_1_9-Unnamed_1
Caption: Supplementary Information 1
Genes (40): CXCL10, SOD2, IL6, CCL20, CXCL2, ICAM1, CSF3, CCL2, IL7R, BIRC3, SAA1, IL33R, IRF6, CD70, GBP5, IL23A, IL1A, SOCS3, CXCL1, IL27RA, RELB, LTB, CXCL8, FLNB, HLA-F, IL24, TNF, FLNA, NFKB2, IL18R1, JAK3, CSF1, JUNB, BCL6, NFKBIA, GBP2, IRAK2, CEBPD, VCAM1, NOD2

Column: 41598_2021_87021_MOESM1_ESM.xlsx-Dataset_1_9-Unnamed_2
Caption: Supplementary Information 1
Genes (25): CD40, CCND1, IL18BP, IL4R, LGALS9, IFIT2, MMP1, LYN, IFIT1, IFIT3, IL15RA, MX2, TNFSF13B, OAS1, CCL5, TRIM22, LTA, MT2A, GBP4, IL32, GBP3, IFI35, IL3RA, GBP1, ISG20

Column: 41598_2021_87021_MOESM1_ESM.xlsx-Dataset_1_9-Unnamed_4
Caption: Supplementary Information 1
Genes (12): IL6, CSF1, CXCL8, CSF3, TNF, CXCL1, ICAM1, CCL2, IL1A, CCL20, CXCL2, CXCL10

Column: 41598_2021_87021_MOESM1_ESM.xlsx-Dataset_1_9-Unnamed_6
Caption: Supplementary Information 1
Genes (6): MAPK11, HIF1A, S1PR1, IL1B, FN1, DUSP4

Column: 41598_2021_87021_MOESM1_ESM.xlsx-Dataset_1_9-Unnamed_7
Caption: Supplementary Information 1
Genes (30): IL27RA, NOD2, IL33R, IL6, NFKBIA, CCL20, NFKB2, BCL6, CEBPD, IL7R, IL18R1, IRAK2, JUNB, SAA1, ICAM1, CXCL1, VCAM1, IL24, CXCL2, SOCS3, CXCL8, CXCL10, CSF3, IL23A, JAK3, TNF, CCL2, IL1A, SOD2, CSF1

Column: 41598_2021_87021_MOESM1_ESM.xlsx-Dataset_1_9-Unnamed_8
Caption: Supplementary Information 1
Genes (10): IL4R, MMP1, IL32, CCL5, IL3RA, IL18BP, IL15RA, LYN, CCND1, LGALS9

Column: 41598_2021_87021_MOESM1_ESM.xlsx-Dataset_1_9-Unnamed_10
Caption: Supplementary Information 1
Genes (14): SAA1, SOCS3, ICAM1, IL23A, CEBPD, BCL6, JUNB, CCL2, CXCL8, TNF, JAK3, IL6, IL1A, VCAM1

Column: 41598_2021_87021_MOESM1_ESM.xlsx-Dataset_1_9-Unnamed_13
Caption: Supplementary Information 1
Genes (10): CXCL3, CCL20, CX3CL1, CXCL8, CXCL2, CXCL6, CXCL5, CXCL10, CCR10, CXCL1

Column: 41598_2021_87021_MOESM1_ESM.xlsx-Dataset_1_9-Unnamed_15
Caption: Supplementary Information 1
Genes (19): MME, MAPK11, GMFG, PECAM1, MYH9, IL1B, DUSP4, QPCT, FN1, IFNAR2, S1PR1, PROS1, HIF1A, DCTN3, IFNB1, BST2, EGR1, TNFRSF12A, ISG15

Column: 41598_2021_87021_MOESM1_ESM.xlsx-Dataset_1_9-Unnamed_16
Caption: Supplementary Information 1
Genes (58): IL27RA, CSF1, FLNA, IL1A, VCAM1, SAA1, CXCL1, IL33R, AP1S3, C3, DDX41, TNF, LRG1, ICAM1, PTX3, SIRPB1, CCL2, CD70, TUBA1A, IRAK2, TLR2, NFKBIA, SLPI, IL24, PI3, CXCL8, IL6, GBP2, BCL6, LTB, HLA-F, IRF6, CXCL2, JUNB, JAK3, SOCS3, C1S, CXCL10, SOD2, C1R, GBP5, FLNB, CLEC4E, CEBPD, IL7R, RELB, TNFAIP6, CSF3, IL23A, NFKB2, BIRC3, FBXO44, IL18R1, NFKBIE, NOD2, CTSS, CCL20, TNFAIP3

Column: 41598_2021_87021_MOESM1_ESM.xlsx-Dataset_1_9-Unnamed_17
Caption: Supplementary Information 1
Genes (49): TLR3, IL4R, IFIT2, IKBKE, TNFSF13B, TRIM22, DHX58, B4GALT1, CEACAM1, AGPAT2, MT2A, CCND1, SPSB1, GBP4, IFI35, IL18BP, DGAT1, LGMN, IFIH1, CD40, ADAM8, KLC2, SERPING1, CCL5, RASGRP3, IFIT3, LTA, LYN, ISG20, LGALS9, RNF115, FBXO6, IL32, PTPRB, MX2, OAS1, IFIT1, GBP3, IL3RA, CTSO, IL15RA, PPL, GBP1, CD47, FBXO32, MMP1, SPTBN2, DSP, HECW2

Column: 41598_2021_87021_MOESM1_ESM.xlsx-Dataset_1_9-Unnamed_18
Caption: Supplementary Information 1
Genes (5): IFNB1, IFNAR2, EGR1, ISG15, BST2

Column: 41598_2021_87021_MOESM1_ESM.xlsx-Dataset_1_9-Unnamed_20
Caption: Supplementary Information 1
Genes (7): IFIT3, IFIT2, IFI35, ISG20, MX2, IFIT1, OAS1

Column: 41598_2021_87021_MOESM1_ESM.xlsx-Dataset_1_10-Unnamed_1
Caption: Supplementary Information 1
Genes (137): KLC2, ISG20, IFIT1, IRF6, DSP, OAS1, FBXO32, SERPING1, TNF, IL6, JAK3, CDK6, DDX41, CCR10, IL23A, NFKB2, LAMB3, IL27RA, SOD2, ADAMTS1, ADAMTS3, IL1A, CTSS, IL3RA, IFI35, CXCL1, VCAM1, DGAT1, SAA1, LYN, IL7R, TLR3, H2AC6, RELB, PLEC, PI3, TNFAIP6, IRAK2, VWF, HECW2, CXCL2, COL7A1, CXCL3, IKBKE, LOXL1, FLNB, DDR2, CLEC4E, IL33R, SOCS3, COL25A1, FLNA, AP1S3, ADAM8, RNF115, TNFAIP3, IFIT2, MT2A, MX2, GBP5, CEBPB, GBP4, H2BC11, C1S, NFKBIE, CD40, FBXO44, F11R, LTB, CEBPD, AGPAT2, LGMN, SLPI, IFIH1, CTSO, SPTBN2, LRG1, ITGB4, PTPRB, IL18R1, PPL, TNFSF13B, LOX, BCL6, DHX58, CCL2, TRIM22, CXCL11, CXCL5, LTA, NOD2, CCRL2, CD70, CSF3, B4GALT1, BIRC3, RASGRP3, H2BC21, GBP1, IL24, CAPN11, ITGB8, LGALS9, CXCL8, LAMC2, CEACAM1, GBP3, CXCL6, CX3CL1, MMP1, FBXO6, IL18BP, CCL5, CCND1, TLR2, NFKBIA, C1R, JUNB, IL15RA, TUBA1A, FBLN5, SPSB1, CD47, CXCL10, IL32, GBP2, CSF1, IL4R, IFIT3, COL12A1, CCL20, SERPINE1, C3, SIRPB1, HLA-F, ICAM1, PTX3

Column: 41598_2021_87021_MOESM1_ESM.xlsx-Dataset_1_11-Unnamed_1
Caption: Supplementary Information 1
Genes (84): IRAK2, CSF1, IL24, PECAM1, CXCL5, GBP2, DUSP4, TNFRSF12A, CCL2, HIF1A, NFKBIA, C3, GBP5, TNFAIP3, SAA1, HLA-F, IL1B, NFKB2, GMFG, MYH9, VCAM1, CTSS, FN1, FLNA, BST2, TNF, IL23A, IL1A, S1PR1, CXCL8, SLPI, MAPK11, CXCL12, AP1S3, MME, JAK3, TUBA1A, IFNAR2, DCTN3, C1R, CXCL6, SOCS3, LRG1, ICAM1, C1S, IL6, CCR10, RELB, IL7R, FBXO44, NOD2, CLEC4E, CSF3, CD70, PROS1, ISG15, QPCT, PTX3, IFNB1, NFKBIE, SIRPB1, DDX41, CCL20, JUNB, CX3CL1, IL33R, IRF6, CXCL2, TNFAIP6, LTB, CXCL3, FLNB, EGR1, TLR2, CXCL10, CEBPD, BCL6, BIRC3, IL27RA, PI3, IL18R1, SOD2, DDIT3, CXCL1
